Paper: PMC10894237 (part 9 of 23)
Gene lists read by software from the paper's tables and supplementary files (Rummagene). Names were converted to human gene symbols, whatever the organism studied; row order is not kept.

Column: 41467_2024_45902_MOESM10_ESM.xlsx-Tab3_GSEA_GMT_Gene_Set-Unnamed_80
Genes (211): RELA, CARD18, BAG5, OSGIN1, NR4A3, MGAT1, C3orf18, GNB3, KRT81, RAD54L2, CNOT7, AGPAT5, MRS2, FAABTP, SSH3, LTF, ITGB8, GRAMD2B, MDH2, GPC6, SIPA1, PTPN12, CDH6, KAT2A, HSP90AB1, PSMC3, FRMD4B, BARHL1, YY1, SRSF4, NF1, TASOR2, HMGA2, NR2F6, AGBL3, TAF9, CTBP2, LINS1, ACSL1, ZFAND4, RBM4, LEMD2, ENSA, MKRN1, TAGLN2, ITK, WDR12, FBXO15, TNFAIP3, VARS1, MAP2K1, NUP93, ARPC4, ARL4A, RANBP1, MICA, BRSK2, TCIM, TIPIN, ALDH9A1, PPP2R1B, AGGF1, NUP214, IPO5, NDUFB7, PPOX, PCLAF, RASAL1, CFLAR, SNX4, ADGRL3, ABHD4, NEUROG3, NTNG1, UNG, TMEM252, FLNC, CEMIP, TMED10, FGFR2, NEDD4L, KDM3A, CSF2RB, RNF24, PRKCE, CPNE9, MB, SNX24, PRSS3, ZNF320, TDO2, CECR2, HDAC2, RB1CC1, IGFBP2, TFPI2, RPL27, RAD51AP1, FBL, HOXB7, LONP1, PFKL, C6orf62, RPL8, CREB5, ABCB6, GLCE, BCAR3, DMPK, XRCC5, GPAA1, PHF8, S100A10, PRELID3B, PPP2R2A, FLNB, RAB11B, CLIC1, SFRP5, FOXN4, RPL13A, WDR5, OR12D2, VDAC2, ABCB9, SGK3, MGRN1, CTTNBP2, CLDN15, FOXS1, HNRNPC, CDK2AP1, ZNF483, ETV4, MTHFR, ATIC, LEPROTL1, DARS2, CHMP2A, SAP18, TEX15, MRPS18B, ODF2, NDUFS2, ELK4, IMPG2, EXO1, CCL2, PARP6, FGFR3, ATPSCKMT, CELF1, CCT2, PPP1R16B, FGF21, CYB561, VAV3, NDUFA12, ARHGAP26, FLT1, CFB, NFYC, RSRP1, AXL, CYP3A5, NMB, HPRT1, MAFF, NDST1, ATP6AP2, B3GALT6, FAM169A, HLA-DPB1, CYP51A1, DGCR8, SOD1, HSD17B7, SRC, NUDT5, PRRX1, DNASE1L1, CCT8L2, ADAMTS6, DHCR7, MYO19, MED7, ITGAV, ELP4, PRICKLE2, MRTFA, CHI3L1, CA2, FAM32A, EBF1, EIF4A3, UXT, FAM107B, DUSP26, ATG2A, IGSF21, BBLN, DENND1C, CRELD1, LOXL4, CXCL1, RPS28, CALM3, ST6GAL1, HDGFL3, TNNI1, RIPOR2

Column: 41467_2024_45902_MOESM10_ESM.xlsx-Tab3_GSEA_GMT_Gene_Set-Unnamed_81
Genes (208): ZNF566, CDKN1C, ATF1, NNAT, GPD1L, NEBL, SIRT1, BCAS4, SMOX, CTSC, DNAJC17, EIF3H, LXN, FGF22, SERPINE1, FASN, LONRF2, KRT8, NAGLU, WNT5A, CYP1A1, ZNF414, GCAT, STX11, DPYS, LYRM7, SGCA, RAD51, RAB2A, CCNT1, TUBA1B, SPHK1, PIM1, MAP2K2, NPAS4, IDH2, SLC75A1, RPL30, H4C8, ATP6V0B, FUBP1, CSNK1G3, KLHL11, GNG8, H2BC18, CRIPTO, AURKA, ZBTB11, TRIB1, DUSP14, MTUS2, FEV, DCK, MAFA, CUTC, FOS, MMUT, ACTA1, LRATD2, DSC2, PRMT7, H2AJ, UQCR11, TNIP1, RPS24, CCNB1, CFB, CAV1, TRAPPC9, ATF3, CLDN7, STARD13, PMM2, HTATSF1, NKAIN4, MGAT2, SAMD13, SLC38A12, MED15, CSTA, NGDN, DYNC1I1, ETV5, RARB, PHOX2B, PSME4, STK25, VDAC3, NDC80, TFCP2L1, RXYLT1, PTK2, BIRC2, RGS5, SULF1, TAF10, ZNFX1, C3orf52, H2AZ1, CLDN9, DCAF13, CHAF1A, CFLAR, CXCL14, HOXC13, ENTPD3, ECE1, ABCB11, MDM2, CXCL10, DHRS3, TFAP2C, ELL2, NUP98, BCL3, UBE2QL1, POP4, CILK1, NTNG1, CSF2RA, ANP32B, SRL, CHMP6, HOXA10, OSMR, PMEL, ADAM9, CDK5R1, CRKL, CREB3L4, MRE11, EPB41L2, MARF1, HGD, FLT3, OSR1, TSKU, KIF23, RRAS2, CAB39L, LIG3, GPER1, IGFBP6, PHYH, CHODL, EGFR, EFNA5, C7orf57, KARS1, SLC52A2, KIF11, OAT, IRX5, DDX5, SOX2, LTF, GLRX, TPR, SDHA, CLIC5, CYP26B1, KCNK1, MGA, ANP32A, MTARC2, CITED2, CD200R1L, ELN, FKBP4, ALKAL1, DAG1, HSPA5, LRMDA, PTP4A1, CIDEA, HSPA2, FZD2, H3C10, ARHGAP4, LTA, B3GALT5, KPNB1, CAP1, FGL2, DIPK1A, TULP4, SMYD1, ASF1B, UQCRFS1, CCDC15, C3AR1, TNFRSF4, IL17B, KCTD15, GNB4, FGF6, ACE, SLC22A17, CEP135, NRARP, PNP, SH3GL2, TMEM68, SLC16A14, IRS2, P3H2, SRSF5, CDK15

Column: 41467_2024_45902_MOESM10_ESM.xlsx-Tab3_GSEA_GMT_Gene_Set-Unnamed_82
Genes (210): PPP1R10, LGALS1, KIF20A, CLPTM1L, CENPW, DDB2, ZNF165, NUF2, TRAF4, TRIM32, TPBG, PFKP, HOXC10, ME1, CLCN3, CDK1, DMXL1, EML3, RPL27A, BCCIP, BCAT1, C8A, FARP2, NF1, ORC4, MGAT3, MIB1, FAM149A, KLHL27, MAFG, SNTB2, CIAO1, TTC39A, FHOD3, PPP1R3A, ICE2, GFM2, DNAJB2, CSNK1A1, SAP30, TMA16, CDCP2, TFDP2, EFNA1, PWWP3B, EBI3, ENO2, PAICS, MRPS16, SLC25A16, RPS9, CNGA1, FAM131C, UHRF2, SCHIP1, SDHB, PRMT1, ENO1, EPB41L2, TRAF1, MAP3K9, RAB6A, CLIP1, SINHCAF, TFDP1, AURKC, SLC28A1, RUNX2, CYP2R1, AURKAIP1, SUMO1, NFATC1, YARS2, FGD6, DCAKD, KHSRP, TEK, NEFH, MAFB, RMP64, PPM1D, SNAPC3, STAT4, FGF2, KDM1A, CENPA, TXNIP, KIFC1, HNRNPH1, NDRG1, RBM14, INSR, ELOVL2, RPL3L, FGGY, PRSS8, ZBTB17, CEP41, FBN2, NREP, HBA2, ALAS1, FRMPD1, FGF1, TUBA1A, FRMD3, GLRA2, DHX8, PSAT1, RPS24, SSX4, FASTKD1, EFHD2, MYH3, SMARCD3, FBL, THBD, GJD2, FGF13, CHCHD3, ATP6V0C, LIPH, KIF4A, LYAR, MYOG, ERO1A, NEGR1, GET3, SYNPO, OLFML1, FGF23, ACTN1, CBLC, NTNG1, BAD, DAPK1, SOX11, PPP1R15A, TCIRG1, TDRD1, CUL9, HPCA, UGT3A2, MTX2, CFB, CCNJL, PDE4D, COX10, FLT4, SFXN3, PRMT5, UEVLD, TACSTD2, HSPA8, ARPC3, TMEM200C, SH2D5, UNC119B, HSPA4, EEF1AKMT2, BRDT, UGP2, DGKH, PODXL, MAPK14, SYT11, ADAMTS5, STAT6, CTNNB1, SURF1, NR4A3, MYOT, KDM8, KRT72, SIRT5, LMNB1, DNAJB4, SPAG9, RAB8A, CXCL6, KLHL29, SLC11A1, CDC42EP4, SDC1, INHBB, WLS, P2RY2, SRSF6, CDKN2A, GPR37, EIF4E, NFYB, C10orf90, TAF11, LRIG1, ZNF189, LARP4B, ANKRD44, TFAP2B, SLC46A3, PRDM16, CFLAR, GANAB, GABARAPL1, NXF1, SELPLG, MACF1, H2BC3, DEK, WASHC3

Column: 41467_2024_45902_MOESM10_ESM.xlsx-Tab3_GSEA_GMT_Gene_Set-Unnamed_83
Genes (208): BMERB1, SMAP2, ARHGDIB, SLC1A4, CORO2B, CSTF2T, IDI1, RPS6KA3, CLU, SCNN1A, SERPINI1, ZBTB39, RPL28, SDHC, MATN3, DEK, SNTB1, MGAT5, TUBB6, CDC16, STEAP1, IL4R, SRSF7, INTS13, FBXO5, BMI1, MOXD1, CD79B, GOLGA8A, EPB41L4B, MAN1A2, GPSM2, NIT2, GRID2, CA13, ABI3BP, TSHZ3, BTG2, SNRPA1, ATAD3B, SASS6, GRM2, MAFB, GLUL, PITX2, GJA1, GLT8D2, NRP1, SKP1, CX3CR1, HOXC11, PLOD2, KLHL42, KMT2C, TMX3, LPAR4, FRK, CSNK2A1, GORAB, CYP4F22, CELSR2, CBX5, MEIS1, ILRUN, EEF1G, LIPE, DDX21, FGF2, VDAC3, USP24, ABLIM3, LYPD4, PRDM4, ASPHD2, ACAA2, THRAP3, IGFBP3, NALF2, VANGL2, LDB2, TGFA, SERPINA1, PTEN, TNK2, CFH, FBH1, C8B, MMP2, HSPA9, MSH2, PBXIP1, UQCRC1, HHATL, ADORA2B, GAA, TNFRSF11A, ZC3H6, ID3, EPS8, TLR8, E2F8, FAM86B1, EMX2, EIF4G2, MICALL2, TMEM45A, CAPN3, RECQL, ZNF593, SDC1, COX7A2, GFPT2, PNP, LITAF, CTTN, SLC38A5, WDFY3, UGT8, CTSF, NTNG1, LSS, TCF7L2, CA11, PALM, BCL6, UBE2A, TMEM33, ATF3, CBX8, HPN, COQ2, ATP6V0D1, IL13RA2, CDX2, THUMPD1, NNAT, TRIM58, SLC30A2, TXNIP, RSL24D1, CYB5B, ATP5ME, TNFSF13, ZMYM4, SPRR1B, KCNJ15, TEX14, CENPA, POLR2L, SLC25A28, ATF4, C11orf96, PDCD6IP, TAF1, RHOB, GRHL2, MXI1, EMCN, ABTB2, ANKS1B, TMEM59, TBL3, ITM2B, SLC12A2, GADD45A, MEF2D, DCX, CDK5RAP3, CINP, PMS2, KRT15, MYH6, CEBPG, RALB, SET, TRAPPC10, PBX1, RETREG3, ECHDC2, MCM5, HMOX1, RAB7A, HRH3, PABPN1, SMARCA4, FGFR1, ZBTB2, LAGE3, HSDL2, MYO7B, CCN1, SYNC, ADGRF5, FBP1, KRT80, TAF12, HSPA6, KDM3B, CCND1, TRAF4, B3GALT4, LMNB1, FKBP1B, USP2, SF3B1, MXD1, CFB, FGF3

Column: 41467_2024_45902_MOESM10_ESM.xlsx-Tab3_GSEA_GMT_Gene_Set-Unnamed_84
Genes (204): RAB32, RBM34, ID2, BAG3, KLK7, GART, KPNB1, LATS1, CFLAR, FBXL2, GADD45G, PPM1J, ESYT2, NCK1, PAPOLA, FOXO3, PRRT3, MDH1, BUB3, EXPH5, MPI, POR, AIMP1, DPF3, PLCXD1, PKD1, BCL2L1, EPCAM, MDC1, CEACAM7, KIF22, ZCCHC14, HRC, FAM20C, DGCR6L, R3HDM1, PADI4, TAF13, ABCF2, SDC4, KLHDC8A, SMTN, NSMAF, PHGDH, MPLKIP, RUNDC1, SMPD3, TRIB3, SDCBP, SOCS3, LDHA, RPS23, PEX11A, SALL2, FNTB, FAIM, GLI2, DCX, CFH, OSGEPL1, VASH2, KLK1, IER3, HJV, CXCL8, SPHK1, EFNA5, FLT4, ENPP2, MAPKAPK2, IER5, TNFAIP6, TMEM140, RBL1, ATP6V1A, USP4, NKX3-1, GULP1, RIDA, COQ10A, CYB5B, INTS8, COTL1, NPC2, HOXC6, HSPB6, GAB1, CYTL1, HAUS6, ASTN2, PCK2, STAT5A, GRIK5, PRSS8, ADCY3, POC1A, AFF3, HSPA8, MAB21L1, CSH1, ACSBG1, SLC1A5, MED11, DNMT3L, FRA10AC1, SUV39H2, WNK1, NOP16, CKS2, MATN3, GAK, MXI1, PAIP1, RBM4, EPHB2, IGF2BP1, HECW2, CAPN2, NXPH3, GNB1L, LPAR1, NDUFA10, TFRC, TRIB2, LUZP1, UTP11, ZBTB42, OLIG2, SMC1A, TFIP11, SH2D1A, FGF4, GADD45B, RPL29, MAP2K6, CEMIP, CTBP1, PRSS23, SERPINA1, EPAS1, PIR, PCDH1, XPOT, CLIC2, MRPS14, SLC44A3, DCAF7, GPS2, INPP4B, SYT1, ELOVL4, HSD17B2, KIF20B, CLPB, ZNF138, ENAH, GXYLT2, ADA, BIRC5, ABLIM1, ABAT, NCKAP1L, SEPSECS, HSPH1, CRLS1, MEIS1, NUPR1, UTP4, SLC45A2, HBB, FHOD3, TEAD4, SDHD, DDX31, GNPTAB, PCOLCE, TEKTIP1, CCAR2, ADAM12, SCYL2, NRDC, CXXC5, RCC2, UGP2, B4GALT1, ATF4, ZEB1, TSPAN31, DHX38, BMERB1, GATA2, TSC22D1, INO80C, PLAC8, RGS16, TBXAS1, NDUFS4, E2F2, SPRED1, STAB2, PODXL2, MARCHF3, SET, EYA2

Column: 41467_2024_45902_MOESM10_ESM.xlsx-Tab3_GSEA_GMT_Gene_Set-Unnamed_85
Genes (203): OSTM1, BTG4, KIF17, MICALL2, SYNPO, TNFAIP2, WDHD1, HS3ST3A1, SERPINE2, BCL2L10, PIMREG, ATP5MC2, KDM4D, EPHB3, SLC9A3, CD44, BBS10, TSPAN8, H2AZ1, CLEC4E, NFIL3, RPL27A, SPOP, PLA2G4B, CSNK1A1, ZFP36L1, FTH1, RPS6KC1, RPS6KA2, RHEBL1, LGR5, CKAP5, TNNC2, GNB1, HERPUD2, TAB2, PPP1CA, KCNQ4, MRPL42, ATP6V1D, VASH1, PDP2, ACACB, RPS8, GRK4, TAX1BP3, SLC25A10, ZER1, CDKN1A, JMJD1C, FCRL2, ENDOU, FOS, EPB41L5, PIGC, CYBB, MPV17, STBD1, ZEB2, ARHGEF28, MOSPD1, TSFM, NEFL, TMCC1, POMC, PDLIM5, MAP10, FSCN1, CLDN1, GSK3B, DDR1, SLC7A8, PSMF1, RHOB, FGF5, IL18, ABCG1, GNA11, TSC22D2, RABGAP1L, RPL31, NHERF1, ATAD3A, PDK3, KLHL24, CRACD, NFIC, FRMD6, BEX3, ISY1, PAK1, KDELR3, PABPC1L2A, THNSL2, OLFM1, SORL1, JPT1, IL2RG, BMP3, COL1A2, ARL4C, CELSR2, FAM90A10, C1orf198, NUBP2, TBP, LNPEP, HSDL2, TK2, RIPOR2, EPHA3, SLC25A5, CELA2A, E2F2, PDGFB, PARP8, SSTR2, BHMT2, MEOX1, NME3, HEXIM1, GCLM, ATL2, SPNS2, EPHX2, TMBIM6, CHST10, NEFM, FOXP1, CASP1, UNG, LRRC61, TLR6, SHMT2, BLM, SHISAL1, ZNF714, EPRS1, CCNP, GREM1, ZNF471, PFDN2, CYFIP1, TNFRSF12A, BMERB1, CDC14B, HMGB2, PDCD4, SRM, CORIN, EPB41L4B, SMAD1, WASF1, AGER, TAGLN, LRRC2, TMEM47, HAS2, TMEM248, KIDINS220, MECP2, RNF19A, DDX46, BAX, DTD1, GDPD5, RAD51C, LDOC1, GAS2L1, UPF3B, SRPX, CFI, GCH1, CENPI, PALD1, GAS2, STAT2, IFT25, IGF2BP2, MAZ, AIFM1, CYYR1, MIF, TMEM100, CUBN, RINT1, IKBKG, TAGLN3, RAF1, CTNNB1, PHTF2, NMU, PARD3, ALG11, ELOVL6, ITPKB, MMP16, TRIM2, PGAM2, OPHN1, ANKRD40, MYOG, ASXL3

Column: 41467_2024_45902_MOESM10_ESM.xlsx-Tab3_GSEA_GMT_Gene_Set-Unnamed_86
Genes (200): CTNND1, CD44, PFN1, MUC1, ABHD17C, CLTCL1, GAA, RNASEH2B, RHOD, CELF2, TRIM6, CCP110, RPL32, NECAP1, CHMP5, COXFA4, ZDHHC4, PPP1CB, ONECUT1, DAG1, GSN, RPS6KB2, OVOL2, SH2B3, DQX1, NRIP3, FER, EYA1, CIART, CHRNG, UAP1, LSM11, TRABD2A, TIMP3, TSC22D1, MXRA7, HSPD1, UFC1, SMC1A, COX8A, H4C8, SERPINE1, PCYT1A, LEP, JUP, KLHL13, STC2, PTAR1, XAB2, PSMD6, PXK, SETBP1, FRMD3, CTH, SLBP, KAT5, GAB1, P2RY1, CCDC14, PHF11, GNAS, SCCPDH, PTX3, CELA3A, FBXL17, NADK, TCEA1, IQCC, DPY19L1, ELP3, KDM4A, ATP1A1, INHBA, GTPBP4, CATSPER2, IGF2BP3, GDF15, DAB1, PHB1, GTF3C5, TESK1, ZFP69, OSGIN1, CENPN, NBL1, PUS1, MAZ, NANP, MSH6, USP12, MEN1, UQCRQ, PRKAB1, RASGRF1, MROH6, ARF4, MS4A1, IFI35, ANKRD36, S100A10, PMAIP1, CILP, MOV10, HES6, ZNF404, ARL4A, STXBP1, NCAPG, CTPS2, DDX56, SGMS1, PLAUR, RPS15A, CEBPB, IER3, CHST8, GTF2H1, OGG1, TPRG1L, SPAG5, TRA2A, REEP4, TET1, STAT3, SLC6A8, GALNTL6, FOSL2, ITGB1, GNG13, PRDX4, TXNRD1, CDKL3, CLNS1A, DNAJB1, TMEM132A, CYFIP2, CDH2, SNRPD1, HS2ST1, COL8A1, MFAP5, FOS, LMTK1, UBA2, RRAGC, OCIAD2, CHRNB1, DET1, CHMP4C, PRKG2, FXYD2, MAP4K1, BBC3, ATP6V1E1, MMP13, TCAP, SORT1, CENPF, FAM90A9, ST8SIA2, PCK2, IMMT, NBN, FGF6, SLC25A37, PGPEP1, ABHD14A, BLMH, RPS21, OAS1, ATM, POLR2A, LPCAT1, PIP5K1A, TMEM50A, SRPX, PSEN1, WASL, BCL2A1, LBR, GARIN5A, FABP5, EPS8L2, PBX1, PDK1, ARHGAP32, CD2, ERO1A, NRG1, TAGLN, FRMD8, CLDN16, KNG1, NEIL1, HAS3, TNFRSF25, ABI2, ID2, SUCO, RAPGEFL1

Column: 41467_2024_45902_MOESM10_ESM.xlsx-Tab3_GSEA_GMT_Gene_Set-Unnamed_87
Genes (198): OLR1, ELOC, AGL, KDELR2, SULT1A1, MDC1, LILRA2, CHRDL1, SEC24D, DHFR, NR4A2, CTNNBIP1, ZNF148, H3-3B, DCBLD2, PDZRN3, SMTNL2, EEIG1, UAP1, POU4F1, ILF3, MAP7D3, FUNDC2, RDM1, CBARP, MCRS1, ARRDC3, MRPS14, GLRX, TXNRD3, AKNA, ATG14, NPTN, POLD3, IER2, CELA3B, RGS16, LZTS2, DAPK1, G6PD, TMSB10, GPNMB, CLGN, CPPED1, RIN2, FRMD3, DKC1, KPNB1, SEMA6A, RIOK2, CHRD, MUC2, CYP1A1, GCH1, BMP2, MYL10, COL5A3, SOX13, DYSF, LCAT, SPC25, PCSK1, ESR1, AKR1B1, RPL34, SMPX, PPIG, PHB2, GLMP, IL17A, GLT8D2, RASGRP2, SINHCAF, ZNF292, ILRUN, RETREG2, MKI67, DHODH, ERF, ENPP5, RPS27A, UBXN7, PXDN, GCFC2, TFCP2L1, RIPK1, IL18, SULT1C2, DST, COPB2, MAP3K11, HEG1, ASB13, HIPK3, MCM10, PDE2A, USE1, ADAMTS1, QPRT, PTBP2, NT5C, FBXW10, GNPTG, TCERG1, USP29, ZNF696, APOBEC2, WNT3, MEIS1, PHLDA1, PCDH7, GART, RIOX2, EML5, OSBPL8, HMGN2, FGF7, SNRPG, PATJ, NAMPT, VAMP5, CLK1, MSMO1, SORL1, FGGY, PSIP1, CNOT2, TRAF1, CCNE1, SAXO1, CLMP, TRIM37, SRGAP2C, MDH2, PPP5C, RUBCNL, TCF12, PKP1, MFF, HMGA1, RPS6KC1, SAT1, HSPE1, CABP2, PLAAT3, PCDHB8, PKP2, SSH2, ARMH4, CLP1, KLHL42, CTTN, DEK, SASH1, ATP2A2, RPS7, TSKU, GABBR1, SLC36A1, LMO1, INPP4B, EPS8L2, MRPS33, PPIF, TBCK, CDH13, SPAG6, KNTC1, SPP1, ARPC5L, BMP5, TPD52L1, CENPM, SLC2A6, PLAU, CCNL1, ATP6V1F, TRIQK, GPRC5B, PKLR, HUS1, SLC30A1, ZFX, G3BP2, VCAN, SELENOK, PRG4, DBT, GADD45G, LIM2, HMGA2, FASLG, TRPA1, TRIAP1, GEM, PDE6A, FBXL16, NSG1

Column: 41467_2024_45902_MOESM10_ESM.xlsx-Tab3_GSEA_GMT_Gene_Set-Unnamed_88
Genes (205): BAG3, PLEKHA7, EPS8L2, JPT1, RPGRIP1, DIAPH3, SEL1L, DYNC2LI1, ATP6V1G1, CER1, CENPN, ARHGEF40, KIF20B, IL11, ECT2, ADORA1, MLST8, CMTM3, SLC9A1, IGFBP1, NHERF1, FOXK2, MAPK7, UCN2, ATP5MF, KRTCAP2, OVOL1, ABTB2, ZNF215, BNIP1, CKAP5, AQP1, PSME2, UBE2C, PSMA7, NSG2, MCL1, DYNLT2B, TADA3, CYSTM1, TNNC1, MMAB, CNPY4, VWA5A, FBXW7, PANK4, CAMKMT, CRNKL1, CITED2, RPL35A, STAT2, LAMA2, TTC8, GUCY1B1, CSTF3, CKAP4, SLC37A4, CD40LG, CABP5, SELPLG, MAEA, ZNF695, GARNL3, SLC39A9, HSPB2, UTS2, RELB, TSHR, ZBTB5, MUC4, ZNG1A, MTRR, MANBA, SYNCRIP, NOD1, PHF5A, CDC14B, GAD1, ATP6V0E1, AK1, PSEN2, LRRC39, NFKBIB, STRC, TMEM259, DIO2, GEMIN2, INPP4B, TXNDC5, RPL4, CLPB, NR3C1, SKP2, ZDHHC2, KDM4E, CD164, DCAF17, GPR12, CDCA3, SDHA, PCNA, TIPARP, CENPM, SNRPE, PCGF5, SMAD7, ZNF143, NUSAP1, SNRNP70, PLEKHA5, ST3GAL6, VCAN, VPS33B, EVI2A, RPL10L, FAM111A, GLA, SBSPON, GRK6, ERICH6, MYL10, PRP4K, BPI, LMO3, HLA-DMA, ATP5F1A, ZNF217, ASS1, GPX1, SYTL5, DIPK2A, IGF2BP2, CLNS1A, NCOA4, NSUN3, EFNB1, RPL7A, FSD1, RRM2, CALM3, SLC2A6, ABCB6, HEPH, PHIP, MYL4, SLC25A3, RHOB, ERCC6L2, RPL23A, MACF1, PHC2, ANKRD50, PDK4, MSH2, ZCWPW1, PRMT3, RB1, SHC1, ELK3, IMMT, BRD7, TRIM25, MYC, GP2, OLFML2B, TP53I11, FGF13, DLL1, MMP2, TENT5A, GM2A, TAMALIN, SLC30A2, GPSM2, ATP9A, SOS1, ABHD8, COL11A1, FGB, F12, ELOB, RNF38, CBX8, HYAL2, HUNK, TBC1D19, DYM, PBDC1, FGF8, PWWP2A, CRYAB, FZD10, AP3B1, LILRB3, CFAP61, UBE2D2, HRAS, PAIP2, VAMP8, MSH5, RASAL2, MYORG, ADGRG1, CLTC, STC2

Column: 41467_2024_45902_MOESM10_ESM.xlsx-Tab3_GSEA_GMT_Gene_Set-Unnamed_89
Genes (198): RADX, TGOLN2, POLR2D, ABHD17C, ADI1, MYL2, TNFRSF9, EIF3C, FGFR4, PAK1IP1, CLDN11, HOXA10, VDAC2, PAWR, COL27A1, BEX4, GLRX, CAB39L, PIM1, GALNT6, AOX1, DDN, UQCRFS1, GAB2, SCN1B, ST3GAL1, CYTH4, FOXN3, SGCA, IKZF4, GATM, PPM1J, MTA2, MET, FLAD1, MICAL2, ZNF277, SNRPA, SEMA3B, FKBP1A, SHC1, LTAP1, SV2C, JAG2, TTC33, ANKS6, FRMPD4, GPRC5C, AKAP12, ANKRD27, LMO3, ZFAND5, SOSTDC1, ANXA9, GRK6, MUC5AC, GDF15, SSBP2, EXO1, RPL7, ARK2C, C1QL1, GABPA, GALNT5, RFC2, CDKN2AIP, TSPO, EDF1, RHOBTB3, ABL1, IL3RA, ASF1B, PPFIA4, TOP1, TNN, BOLA1, MARK4, TBC1D1, MPP7, HGF, ENC1, HTRA1, DGKG, ATM, ENPEP, CAMK2B, GTPBP2, MAP3K7, CDH10, ARHGEF4, DIAPH3, FGF12, CDC6, CEP350, RNF213, RELN, H2AX, ELOA, PTDSS1, ATP6V1D, FOXB1, FAM25C, ATR, SAMD1, CWC15, DCLRE1B, COA5, POU6F1, HDHD5, MDH2, ZNF202, RBCK1, DISC1, CD9, CBS, GTF2H1, WDR47, GLRX3, SHISA5, EPS8L2, JMJD6, PTPRN2, IGF1R, SLC6A8, CUL1, MLXIPL, MARCKSL1, NTPCR, IL1RAPL1, CRISPLD1, WNT4, SLC2A3, TUBB2A, PTX3, CCNF, CMPK1, MATN2, LRIG1, RNF20, PCDHGC3, ASPH, DOCK1, CRYZL1, SGK3, TRA2B, TAF6, MUC1, RPL37, CABS1, CETN1, CAND1, PNMA6A, PDLIM5, DAPP1, CCPG1, ALDH1A2, HMGB1, STAT6, SPP1, SLC6A13, DIS3L, KIF2C, RAD54L, INPP4B, NNT, GPX3, C21orf91, ABCA3, RPS18, C9orf40, SPCS3, ZNF668, VDR, COPZ2, CLMN, SLC6A6, PDP2, SNRPF, IER2, KRT13, PTPRM, RAB1A, STX7, DDX3X, TGS1, MINDY1, ATP5F1B, CDR2L, LGALS8, PLAGL1, FGF9, MCM8, TPST1, PLAUR, FHOD1, ARHGAP25, TCN1, DNAJB9

Column: 41467_2024_45902_MOESM10_ESM.xlsx-Tab3_GSEA_GMT_Gene_Set-Unnamed_90
Genes (196): AOC3, DNPH1, CLDN3, FGF18, PTBP2, STAMBPL1, DIS3L, PDIA2, EFHD2, S100A6, SPATA2L, MMAB, GJB3, CLTC, CACNA1B, VDAC2, ACAA2, STK25, SLC3A2, CTNNAL1, COX14, TNNT2, KRT23, H2AX, MUC6, TTC39B, DEFB126, CACNG2, ATRIP, RPL6, RSPO3, EBI3, RPL4, VAMP7, PLAT, PFKL, MDH1B, H4C8, MEOX1, PRRT3, ACACA, GRK5, CMAS, COX5A, FAM3B, CLCN5, ALCAM, TFRC, OGA, ATP13A3, NAP1L3, B4GALT6, RNF145, CDRT15, MYCN, RPL37A, FAM9B, DIXDC1, GALNT3, LSP1, GP2, LARP7, DGKD, CD53, AKAP19, IPO13, CYFIP1, BMP3, TAP1, TMEM64, JUN, MYLK2, RPL17, POLR2F, JUP, GLS, BICD1, PDS5B, HCLS1, FAM162A, CDKL5, EBP, SOX17, MACF1, WEE1, STXBP1, ITPR1, MXD4, STC2, SMARCD3, MAFK, EDIL3, RFXAP, FGF2, BEST1, GTPBP2, SOS1, PSRC1, MAPKAPK2, NPTN, IRX1, GDI2, LOX, KYNU, NISCH, IGF2R, DNAJB4, IFIT1, ECT2, PRUNE2, SCD, ISCU, NOL12, LRRC34, MYL10, UBE2D3, DKC1, CFHR2, ATP6V1A, TMEM14B, LMNA, SRPK1, MYL9, CAVIN3, AUTS2, GCLM, PHLDA1, IRX2, GPSM1, SGK1, HOXA6, XPR1, MCM4, ISLR, UCP1, TMEM97, COLEC10, PRPS1, EPS8L2, MYOD1, ZNF207, FRK, LMOD1, AK5, CLEC2B, FGF22, SNAP91, FAT3, CBLB, RGCC, SNRPD2, TIAM1, IFI27, DUSP6, ZFP36L1, UBE2A, POLA2, DEFA3, NDUFS3, ITM2A, TMEM143, IGFBP3, SNRPA1, MAP4K4, SLC6A8, MACROH2A1, SPTAN1, CARD19, RAD51, LRCH4, ATP5F1C, FNBP1L, COL4A3, FLNC, FGFR1, APIP, DLGAP5, WNT5A, MARK3, PGLS, SYTL2, DLX6, PGM2, HMG20A, SPATA18, CMTR1, HLA-DPA1, CUX1, U2AF1, CYTL1, SEMA4D, CRTAC1, CTDSP1, BDKRB2, NPPA, GNG4

Column: 41467_2024_45902_MOESM10_ESM.xlsx-Tab3_GSEA_GMT_Gene_Set-Unnamed_91
Genes (199): MUC7, DNAJA3, TP53, POLR2L, SPON1, RPL38, SNTB1, RMND1, SELENOI, RYR1, NDRG1, FETUB, H3C12, CPSF3, SEMA7A, ANK2, ADRA2C, TNFRSF14, H3-3A, BRD3, SRD5A3, IL18, BYSL, PARVA, CLIC2, PTK2B, ELL2, CYYR1, SRSF1, HORMAD1, SLITRK3, MEGF10, CD207, GOLGA8A, ACADM, PAIP2, C4orf46, AMZ2, NPY1R, BMI1, SLC1A4, PHB1, NOLC1, KIF1B, FUBP1, AIFM1, ITPK1, PLN, FBN1, CDH1, MYLK, FGFR2, ASF1A, CPE, HS3ST3B1, USP47, CNOT3, SOHLH2, CLN8, CA14, FTH1, IL6ST, NHERF2, SNAI1, RCAN2, SNRPF, FAT2, ANXA2R, FOXM1, CEP170, TUBGCP4, PLSCR1, RTKN2, RGS16, PRDM14, HAO1, ZNF236, TNIP1, SDC1, CYLD, ATP9A, RRAGD, MATN2, ZNF654, APRT, TIMELESS, ASCL2, PCLAF, UCP2, PAN2, TMEM123, HOXB7, PROX1, ATP5F1D, NELFA, NAP1L2, CUX1, FAM199X, DEFA4, C2CD2, PA2G4, ADAM18, MMP15, MCM2, MBD1, PLXNC1, DHDH, MAPKAPK2, POM121L12, RPL8, CNPY4, H1-10, HMCES, CFHR5, PTPRN2, MAZ, GOSR2, XPNPEP1, CCND3, CCN5, OR2B6, PLCB1, DAZAP2, CEP15, MYO9B, PARM1, COX7A1, HNMT, CACNG3, KLF6, PNMA6A, ACOT7, TPM1, IKBKE, RCL1, KDM1B, NRG1, GSC2, BPHL, KCTD17, EPPK1, MMP10, KAT2A, NUBPL, COA7, TCF7, PRSS2, GLYR1, TNPO1, OSER1, BRDT, NCOR2, IPO4, PNO1, HNRNPH1, SNRPB, TBC1D16, CAB39, IL17RD, PLAT, PNN, TNFRSF11B, MYOG, ITM2A, JMJD4, MSX1, CCNA2, SNRPD3, MYL10, WIPF1, CALHM3, NDC80, TAGLN, ENO3, HRAS, GKN1, UBE2E3, SRC, POLR2I, PPP2R1B, ADA, DHRS2, PMP22, MCC, CSNK1E, GYS1, ATRX, PDZRN3, HTATIP2, DNAJA4, PLAG1, GSN, FN3K, HIF1A, ATP6V1E1, YWHAE, GGA1, PPP1R2, RWDD3

Column: 41467_2024_45902_MOESM10_ESM.xlsx-Tab3_GSEA_GMT_Gene_Set-Unnamed_92
Genes (198): RAC1, LAMB3, SLBP, FGFBP1, SETBP1, DBNL, YWHAZ, BRCA1, AKAP12, CYLD, LRPAP1, KHSRP, SPINT2, NACA, CPSF6, ERCC8, DNTTIP2, GNAZ, GPX3, CDK6, USP16, TOX3, GLB1, ZDHHC3, SLC26A4, ZNF91, SFN, TMOD3, CCR8, ENPP3, SRPX2, RNASEL, MAFF, LHX6, FKBP4, CHAT, FGL1, GADD45A, RALGDS, MYL2, ECH1, SHB, TTC39A, MMP2, FNDC3A, MEN1, ASNS, DLGAP2, MRPL23, TET1, PCDHA10, ARID1B, H1-0, PSMD11, CD55, KSR1, CXCR4, FURIN, GOLGA8B, CALM1, SART1, NXPE3, HELLS, PRDM6, CENPP, TMEM87B, RNF122, BTG3, ADAMTS9, FGFR3, RPS14, SARDH, WRAP73, ZMAT5, UCP3, SLC25A17, CCND2, DDX60, ITSN1, SLC7A5, STRIP1, DENND5B, HILPDA, MEIS1, IQGAP2, PACC1, IPO9, AP3D1, RDH10, RNF141, PPP2R1A, HSPB2, SIGMAR1, BRAF, LARGE1, SMARCA5, MRS2, TOP1, SNRPB2, PEBP4, TLR5, HRK, IFT80, PIK3CD, CXCL12, CSF1, KLHL18, HAT1, PRSS3, RRM1, ITM2C, MAN1A1, SDC4, APOL2, PHF10, TBX2, TULP4, CHST8, PRSS1, AIFM2, CPA4, PLPPR4, COA5, ITGB8, ZNF286A, POPDC1, THAP8, COX7A2L, IFNGR1, FABP4, CDC50A, BCOR, AP2M1, PIP5K1A, PLCE1, TXNL1, UBP1, FHL1, ARHGAP5, FUT7, MARCO, POSTN, ATP5F1E, GLT8D2, ILK, NAMPT, H2AZ1, RPL39, UBE2D3, CDKN2D, CA8, ACAN, BBS2, CD83, VLDLR, MCM3, NRCAM, GSTT1, PCBP1, PLEKHG4, COL4A2, TRIML2, ETFA, GM2A, DKK2, LAMC1, SERPINB2, TKTL1, FKBP9, FGF3, CACNG5, EPCAM, DIS3, TBX15, AKR1C3, TRIB1, PIK3R3, KBTBD11, AQP3, ATXN10, STIL, FZD10, MYLK, MYCN, ADAM10, CLMP, CAMK4, MXD3, TMEM255A, IL15, NCEH1, HPSE2, ACADSB, ELMO2, DNAJC6, PGAP2, DAO, HAGHL

Column: 41467_2024_45902_MOESM10_ESM.xlsx-Tab3_GSEA_GMT_Gene_Set-Unnamed_93
Genes (193): TDRD7, MYL9, EGR4, MCM10, TRIB3, NOP16, JPH1, ST8SIA4, CSF1, PRKAB2, MFAP4, NOCT, LMAN1, CLU, ARHGEF28, MYOM1, CYB5B, SLF1, DHX9, UBE2S, GPX2, BCAM, GALNT12, TEAD1, SPINK1, ARHGEF9, MIPEP, MRS2, FBXO10, BNC2, SNRPD1, RANBP3, TSTD2, TBC1D9, FHIP2A, CATSPER4, GADD45A, ODF2, RAB35, INSR, IL2RG, TXNRD2, MYOM3, HSPG2, IMPDH2, INHA, PMS1, HNRNPA1, EFEMP2, TUBB2B, ITPR1, YWHAH, SYF2, CAMK2N1, EIF3E, EXOSC6, WSB1, KCNK15, ACTR3, PITX1, RIOK1, NAT10, PLAT, LGR4, ZMPSTE24, UQCRB, DHRS2, SRSF3, TK1, MAP3K7, FBN2, HAUS5, PDHA1, VAT1, EFNA3, CHRNA6, NPTX2, AMIGO2, TOLLIP, MYBL2, ELANE, TOMM22, SHROOM1, ABL1, NELFE, FOSL2, SERPINE2, KIAA1614, POU4F2, RGL1, EPOR, MIB2, ZNRF4, TIMMDC1, KAZALD1, ALK, TRAF4, ATP5PB, FES, DLG2, RNF180, ZC3H18, ZNF226, FZD5, ABCG1, CABIN1, LRRN3, H2BC12L, FANCG, MEST, ATP23, GPC2, RPL41, HRH3, PARD3, BRCA2, NUDT21, NPM1, CETN3, PMP22, DGCR2, ZBTB16, TCAIM, SNAI1, GALNT9, SERINC3, GAB1, STK39, DPAGT1, MELK, NDUFA2, PDE4DIP, FHL1, TSC2, ZNF165, CD180, AURKA, NKX2-1, SLC46A3, DVL3, TMC6, CD5, MSRB2, COPA, PRSS8, SLC39A8, TRIM36, APOO, NDRG1, DGKH, DCAF16, NAP1L3, MAGEC2, GINS2, GSR, DENND1C, IL13RA2, SPAG9, ZBTB32, ANKRD17, ADRM1, EVA1B, OR7D2, VDR, FGFR4, APH1A, DCP2, TCHH, TGFA, TAP2, GNG2, FOS, SIK1, SPATS2L, FETUB, TNS1, ZNF311, TRRAP, VWCE, TAB3, TIMM17A, EPAS1, PLXNB2, ATL2, FER, HSD17B11, DLGAP3, APP, GLUL, RAP2B, PTPRR, C1QC, CENPU

Column: 41467_2024_45902_MOESM10_ESM.xlsx-Tab3_GSEA_GMT_Gene_Set-Unnamed_94
Genes (193): COQ8A, CD1B, DNASE1L1, RBM8A, UQCRC1, CSF1, MEX3B, RHOBTB1, SPACA4, CTAG2, IDH1, GOLM1, PSEN2, FZD7, MPP4, FXYD5, ATF7, BHLHE40, DCSTAMP, MYL12B, TRMT6, RGS5, SCG3, MYCN, FLNA, TNIP1, NPR3, MYLK, TGIF2, PADI4, NCK2, HRAS, HMGA2, THOC1, LSM5, RELN, PSAT1, HSPB1, POLB, SLC25A36, DHRS11, COPB1, EGFR, H1-0, DMD, IRAK1, ZNHIT2, TACC1, TNFRSF11B, NBPF10, CDK6, HMCN1, CANX, PJA2, LRRC49, STK38, ZWILCH, TMC6, FKBP11, PSEN1, AIF1L, HBP1, PRPF18, HTR2C, RGS3, F13A1, CA2, TNFRSF10B, ART3, GPNMB, CA3, RETREG1, CTF1, LRRC15, CCDC87, ZNF592, ITGB1, AKAP12, TMPO, CNN2, RAB18, ABHD6, GAL, KPNA2, RITA1, CNOT6, DDA1, RPL36A, GTF2A1, MLF2, ALDH6A1, PTPRC, PECAM1, UNG, USH1G, VCL, NCOA5, ATP5MC1, PNRC1, IDH3A, LDLR, KLHL35, MSX1, CABLES1, SRA1, PSME4, LRRFIP2, NKAIN4, FBXO25, HDIP1, SNRPD2, PKMYT1, PREX2, ZNF335, GDF15, S100A4, XPNPEP2, ZSWIM6, DENR, AK1, FRMD6, KCNK5, TMOD1, CHRNB3, MRAS, IARS1, HCCS, PRKAG1, FERMT2, DAZAP2, RRAGD, TRIB3, TNK2, SOD1, B3GNT4, SESN3, KCTD12, PGBD5, HOXD3, IGFBP6, BRCA1, MFSD1, ADGRA2, RCN1, PLEC, CPSF7, PSPH, SMC3, TRPV1, ATP6V1E1, DTYMK, SMAGP, DPH5, TNRC6B, CHRNB1, CCDC138, DBF4, TCHHL1, CAND1, EMP3, NUCLEOLIN, ANOS1, HJURP, MATN1, CCK, B4GALT5, MTIF3, ZC3HC1, SLC22A5, IRF7, LSM2, ST8SIA3, CRNKL1, ZBED2, PCDH1, ATP8A2, TSR1, H2BC17, FMR1NB, EYA4, TMSB10, SPART, SLC2A1, BRCC3, KRIT1, KASH5, GNA13, PRKDC, CHST2, RMC1, IL1RAP, CCNA2, PRKN

Column: 41467_2024_45902_MOESM10_ESM.xlsx-Tab3_GSEA_GMT_Gene_Set-Unnamed_95
Genes (192): FUS, EPAS1, DHRS13, TSHZ2, PLXNB2, DES, SNRPD3, RRAGD, KPNB1, SLC2A3, ACSL6, CDC27, RNPC3, TMOD1, FXYD5, SPINT2, PHKA2, GSX1, EP300, PIPOX, TSLP, UNKL, FAM76A, IER5, RUNX1, RIMBP3C, MIA, LBH, LSM7, IFT172, SEC24A, DCTN6, BST2, ANO1, RAN, PCYT1B, ABCC3, PRKAA1, MIB1, CCZ1, ID2, MGME1, AEN, CACNA1D, ROCK1, SEMA3E, HEG1, ACP5, GOLT1A, SLC38A1, GABPB1, MYLK, NSMCE3, DCTN4, PPP1R1A, ATP5ME, ATP5PO, BANF1, OAT, DEFA4, PRPF19, TMEM177, UBFD1, GPR176, ZNF407, NTSR1, MPDZ, CCDC172, AHCYL1, SERPINB10, GABBR2, MBTD1, BRF2, GIP, SNAP23, DLGAP5, FOXC1, CCNB2, SHISA3, NKX2-1, ZWILCH, WDR11, PTPRR, FKBP4, MYO10, SLC16A3, GPC1, DTYMK, PKN2, CLCA1, SHCBP1, HRH1, B3GAT3, ANGPTL4, HSD17B14, AP1S1, THEM4, ARL14EP, IL13RA2, TNFRSF11B, PABPN1, CSF2, PCYOX1, F2RL1, CEACAM1, AHNAK2, SCARA3, DHRS9, PPIA, NAGPA, PRICKLE1, SHROOM4, MID1, H2AC17, DNMBP, SIGLEC15, SDCBP, U2SURP, GPR180, TRMT13, ALCAM, IRAK2, MAP3K21, CDK1, NDUFA3, TFPI, RPLP0, ISG15, HADH, SPTAN1, HYAL2, ANP32E, DNAJC12, COL12A1, DTD1, HERC1, CCL3, FLNB, DHFR, RAC1, GALNT16, SETMAR, PIAS1, OTUD7A, COPB2, RPL21, GPR137B, ATP10D, TMEM260, ZNF274, HPDL, TPM1, SAR1B, MICALL2, GDF5, LMO7, UBE2D3, YBX1, NR2F1, TMCC2, NFIA, C1orf21, IL1RAP, COL15A1, TRAPPC4, MTMR10, IL32, PCBP2, RAB17, PTGS2, SOX10, CAPG, CKS1B, SORT1, PLK4, GPD2, RAB8A, TMEFF2, SLC39A14, BMP2, UQCRC2, TNFAIP3, CPA2, KHNYN, CTIF, TAF1C, DICER1, GSDMB, IQGAP1, FAM3C, CSNK2B, IL6

Column: 41467_2024_45902_MOESM10_ESM.xlsx-Tab3_GSEA_GMT_Gene_Set-Unnamed_96
Genes (186): PMF1-BGLAP, ZFP36, PRSS23, MID1, SF3A3, LPCAT2, ELMO1, GLS, DNASE2, CAMK1, USP48, DLGAP5, RBMS3, TBK1, GXYLT2, ASCL1, PLCB1, TRMT10C, NOSTRIN, MTSS2, IL11RA, CST3, BANP, PLCXD1, MEFV, RBKS, TSEN2, PTPN13, ZNF691, NEBL, FOSL1, ELF3, BCAN, SEMA6D, CENPE, AKAP13, DDX52, CMSS1, ADAR, RANGAP1, SACK1A, FOXK2, ATP5MF, IL36R, PSEN1, AJUBA, MSX2, TNNC2, PDXK, IGF1, TRAPPC2, COL13A1, INCENP, MARCKS, PIGP, PDX1, UQCRFS1, DIAPH3, EIF3J, FMNL2, DTX3, CSTA, GAPVD1, GTF2H5, MYOM3, MDGA1, GABPB2, MFSD2A, DUSP5, SNRPE, LDHB, MPO, SDCCAG8, HP1BP3, BCR, TUFT1, IL1R1, CTNNBIP1, RNF214, BMP2, KDM3B, VAPA, LUM, FOXL1, RPLP1, DUSP16, CHST11, CASK, KHK, STMN1, CD69, CTR9, VWF, GSN, GCA, CCR2, SSTR4, ZRANB2, KCNH2, CDC27, GART, COPS3, LOXL1, HTT, AGTR1, FLNC, HNRNPA1, MSS51, PSAT1, LRP1, BARD1, CCL18, TUBA1A, CXCL5, DDX27, ELL, TLL1, POLR3G, RAE1, POFUT2, CENPA, NALF1, CLDN17, RLIG1, PDCL3, CLPTM1, YPEL1, CYP2A6, UBE2D3, CACNA1H, LMO7, AMBP, IRAK3, MORC4, PSKH1, FXYD6, CSF3, BRD3OS, SLC25A6, SLC25A44, GPRIN3, AHNAK, IGFBP3, RORC, SHMT2, NFIL3, LAMA4, PRMT5, CBX4, BST2, TNFRSF14, OIP5, ZNF229, CCDC83, ERRFI1, TGFB3, TXN, GATA6, KHNYN, PRPF3, SLC27A6, HEY1, HEXIM1, RPL37, FLVCR1, MMP10, DOCK9, KIAA0586, TPP1, IRS4, NRM, USP1, CKAP2, DKK1, NRDC, KIF1B, PRKAA2, TM7SF2, PTCH1, GPR155, CCND2, RGS2, TSFM, CD59, BRI3BP, COL3A1

Column: 41467_2024_45902_MOESM10_ESM.xlsx-Tab3_GSEA_GMT_Gene_Set-Unnamed_97
Genes (193): DCLK2, SLCO3A1, FSHR, NEU1, BABAM1, CYBRD1, CGB8, MAB21L1, NKX2-1, HNRNPD, RUNX1, CCN4, ZNF697, IL7R, CLEC2A, COPS6, PITPNC1, FNIP1, DMXL1, E2F5, TLE4, SCAMP5, TMED1, MED18, NEXN, WDR76, PROCR, AGRN, KCND1, RPLP2, UBALD2, ZFAND5, P4HA1, PRTG, TPH1, DNAI1, AKAP12, CATSPER1, TTC39A, PSMC1, DST, RNF13, FN1, CALHM5, DCBLD2, EHMT1, RAG2, RGS5, CHKA, EAPP, CDKN1A, PCDHB14, PRPF31, PPP2R1B, DAAM1, VANGL2, SPOP, RSPO3, CFH, INTS8, PDE1C, TSPAN11, RHBDL2, HOMER2, NPPB, DOK2, HLA-C, GSN, GATA6, CYP26B1, CACNB3, FSTL3, TMCC3, CCDC191, DEF8, ADD3, SPAG5, BARD1, H2AC6, CAPG, ATF1, PPP3CB, ACTA2, SNRPF, KRT17, FGF20, HBA1, COX5B, TNFRSF11B, FOS, STK26, GPSM1, STK10, ZWINT, TIA1, CST1, ARID5B, ITPR3, ELOVL5, CITED2, PIP, PON2, PURB, GCA, ITK, HIRA, UQCRH, REEP1, CCNA1, ORC2, PTGER3, PODXL2, NPIPB7, TAGLN3, IDH3G, ALG8, SCN1B, DNAJB12, STK11, RPS21, LYRM7, DUSP7, PILRA, PACC1, ARL4C, MYOD1, SLC1A4, ZC3HAV1, MGST3, PLAC8, WDR6, EGFR, ATF6, MIDN, TKFC, TUBA4A, GCH1, TIAM1, ASAP1, STEAP1, IRF2BP1, ASXL2, RANBP9, ATF5, CCKAR, PRPF3, FCHO1, WDR5B, SRGAP3, SCN2A, CXCL10, EIF4G1, UBA52, MCM2, TP53, SLPI, PBK, HMOX1, DCTD, LAMC1, DCN, APOC1, PSMB4, TROAP, INVS, DUSP6, TRIM45, DAZAP1, ACTN1, DAD1, CCSAP, BRDT, CAST, COL1A1, NYNRIN, NDUFC2-KCTD14, NFYC, TMX4, MAOA, ATP5MG, GCNT4, ABCG5, GADD45A, NDRG1, BUB1, GALE, GCLC, CCND1, LSM10, MAP4K4, PODXL, GJB4, VPS41

Column: 41467_2024_45902_MOESM10_ESM.xlsx-Tab3_GSEA_GMT_Gene_Set-Unnamed_98
Genes (186): GPT, RUNX3, DUSP7, ACADVL, PSMA2, ZBTB18, DRAM1, PSEN2, SNRPG, SH3GL3, TNFRSF10B, CALML5, CUTA, PEX11A, PCF11, GMPR, RBM22, DOCK2, ZNF707, PSMD3, PTN, KATNA1, RIOX2, KALRN, ANP32E, GKAP1, KPNA3, EDN2, EFNA1, CST2, MSH2, CDKN2D, CACYBP, GADD45A, KCNMB2, CCK, RGMB, NEMP1, E2F2, SLC30A10, RFC4, EPB41L2, CAPN3, MET, ZFAND4, RNF208, CITED2, USP6NL, ATP6V1F, NRDC, PTPRC, BCAS2, PADI3, PDE4DIP, UPF3B, PECAM1, EFNB3, TMEM135, SLC2A1, MYO1C, COX7A2L, MBTPS1, ISL1, SKP2, PALM2AKAP2, NEK7, TARS3, RAB3B, NPPB, PTMA, RPN1, SRSF9, CLEC3A, ISCU, MTCH1, MYL9, MAD2L1, STAG3, INS, CCL1, ATP5PO, LTB4R2, FNDC3B, NPHS1, HSPA1A, TRMT61B, NOL10, SLC38A2, TRIL, PRMT6, ARID4B, E2F1, TENT5C, SLC19A2, ZNF556, CAMK2B, ATP2C2, PSME3, EFEMP2, GALNT2, CELA3A, PRPF38A, SCTR, ALDH4A1, AQR, CEP44, OXNAD1, SURF1, ATOSB, ANTXR2, H1-2, XRCC6, BUB1B, AKIRIN1, DHFR, DONSON, SPHK1, IDS, PIGT, RBM34, OAS2, C2CD2, CCDC28A, DNAJB5, CRYAB, MICALL2, ALG5, ANKRD18B, FGFR1, SLC38A3, CKAP4, ID1, ULBP2, EVA1C, HEG1, ODF2L, GAS7, CREBZF, CP, ATG10, CBX4, POLD3, KLHL28, GBP2, COPZ1, DNAJC11, P2RY6, TOP1, ANLN, FRA10AC1, TTR, GATA3, MGAT4A, NR0B1, TBC1D7, GEMIN5, RASSF4, CDKN1C, GJA1, MAFF, CCN1, RBBP8, CALR, MREG, COL1A2, KCNJ15, KCNA4, CATSPER1, CDC45, CDADC1, NUDT18, ITGA3, CDKN1B, INHBE, PSAT1, KDM3A, SLC25A30, CD47, SEMA5A, MAP3K5, DENND4C, YWHAZ, SRF, NOLC1, MAN2A2, KRTAP8-1
